Paper: PMC1586200
Gene lists read by software from the paper's tables and supplementary files (Rummagene). Names were converted to human gene symbols, whatever the organism studied; row order is not kept.

Column: 1471-2164-7-238-S1.xls-European-List_of_First_Condition_Set_A_Genes
Caption: The list of genes chosen for analysis in each population is given in the **Additional file 1**  Additional File 1List of genes in set A and set B for each population together with the transferability assessment. A Microsoft Excel file is provided for the list of genes in set A and set B for each population. The coverage of SNPs for each dataset is provided. Transferability assessment is included as well  Click here for file
Genes (85): CD247, ABCB1, BACE1, MMP16, TPO, MMP9, RRM2B, STK25, CKB, IGFBP3, SIRT1, OXSR1, BLM, PRDX5, CDC37, DDB1, CYP19A1, TUBA4A, MSH5, CYP4B1, RPA2, CDC42BPB, BNIP3, REV1, MAPK11, TP53BP1, CASP5, TRPM2, GAB1, CDH1, FOXM1, CASP8, CTNNA1, GLRX, TJP1, UCP2, MAP2K4, VNN2, MRPL37, DCLRE1B, ADH1A, MAPK9, TDP1, DCLRE1C, MCL1, RAD1, PTEN, MAPK1, ADH5, POR, PLCG1, ECE1, PDLIM1, H2AX, FBP1, FMO4, XDH, OXR1, TGM1, ALDH1A2, UBE2B, CD4, PAX3, VNN1, POLN, ABL2, ITGAL, BIRC2, ABL1, IFNA1, MSR1, TP53I3, RPA3, ANAPC10, FMO5, CYP2B6, TXNRD1, SRD5A2, CES2, TERT, FANCD2, APP, FGF5, PRKD1, NOS2

Column: 1471-2164-7-238-S1.xls-European-List_of_Second_Condition_Set_B_Genes; 1471-2164-7-238-S1.xls-Transferability-European
Genes (76): ESRRA, MIF, ADH6, LCMT2, RAD18, SCARA3, FIBP, FANCF, NGB, FMO3, GLRX2, POLM, MMP12, TBX1, MMS19, FANCE, SPRR3, CYP1A2, CDC20, OSR1, CYP3A4, FOSB, ADH1C, ENO1, MT2A, ATOX1, HSPA5, TBXA2R, DUT, POLE3, MLH3, CALCA, MMP21, GPX7, ADH4, PRDX1, HSPA9, CYP17A1, RETN, MMP11, CSK, UBA52, UGT1A1, MARCKS, RAC1, MAD2L2, ADH1B, ODC1, CCL5, SMARCB1, HSPA1B, GPX6, CETN2, HSF2, DUSP1, FDXR, CAPN3, ALKBH3, UBE2V2, SPO11, CYP2E1, SLC4A2, HSPA2, GSS, MMP8, PRDX6, EPX, TGM2, RECQL4, FMO2, MPO, SELENOP, MB, CYC1, GPX5, TGFB1I1

Column: 1471-2164-7-238-S1.xls-Asian-List_of_First_Condition_Set_A_Genes
Genes (80): TP53BP1, MCL1, DAPK1, RRM2B, GPX5, FGF5, H2AX, GAB1, TXNRD1, RPA2, MMP9, TJP1, FANCF, MMS19, OXR1, UBE2V2, ITGAL, PRKD1, ABL2, CKB, CDC42BPB, MPO, NOS2, TRAF4, ADH1C, POLN, STK25, SIRT1, CYP2B6, MAPK11, TERT, FMO3, MRPL37, PTEN, CD4, SMARCB1, CETN2, MAD2L2, VNN1, DCLRE1B, MSR1, ADH4, ABL1, CD247, XDH, MLH3, FANCD2, FMO4, GLRX, FMO5, BLM, RAD18, UCP2, CASP8, PRDX1, ANAPC10, TPO, CYP19A1, CTNNA1, DCLRE1C, OXSR1, PAX3, TBXA2R, RAC1, PDLIM1, SCARA3, HSPB1, MMP16, POR, TRPM2, FBP1, FDXR, MAP2K4, TGM1, FANCE, CYP1A2, RPA3, TDP1, BACE1, CDH1

Column: 1471-2164-7-238-S1.xls-Asian-List_of_Second_Condition_Set_B_Genes; 1471-2164-7-238-S1.xls-Transferability-Asian
Genes (80): BNIP3, CCL5, ADH1A, PRDX6, SPRR3, TP53I3, HSPA9, ADH1B, CALCA, MT2A, MT3, UBE2B, FMO2, MMP11, CSK, ADH6, NGB, ODC1, GPX7, PRDX5, GSTA4, CES2, UGT1A1, RECQL4, HSF2, CYP3A4, POLM, ANGPTL7, VNN2, MIF, FOXM1, NUDT1, XIAP, UBA52, TBX1, GSS, RETN, SRD5A2, ATOX1, TGM2, SPO11, RXRA, MB, OSR1, FIBP, DUT, CYP4B1, HSPA1B, EPX, GPX6, ESRRA, HSPA2, RAD1, MMP8, CHRNA4, IFNA1, HSPA5, MSH5, POLD4, MARCKS, CYP2E1, PPIB, MMP12, TUBA4A, IGFBP3, ENO1, FOSB, CDC20, PLCG1, PRDX3, CYP17A1, UGT2B4, SELENOP, CAPN3, ALKBH3, DUSP1, CDC37, MMP21, TGFB1I1, SLC4A2

Column: 1471-2164-7-238-S1.xls-African-List_of_First_Condition_Set_A_Genes
Genes (97): MRPL37, CKB, CSK, FMO3, CYC1, FBP1, IGFBP3, BACE1, OXR1, ADH1B, ITGAL, CDC37, PRDX1, REV1, ANAPC10, UGT1A1, FMO4, RPA2, GPX5, CYP1A2, TRPM2, MMP16, FMO2, IFNA1, ABCB1, STK25, SPRR3, BLM, ABL2, CYP19A1, RPA3, H2AX, CDC42BPB, GSTA4, MAPK1, POLN, CES2, TBXA2R, MIF, MB, TGM1, MAP2K4, ABL1, CTNNA1, SMARCB1, ECE1, MMP11, CYP4B1, TJP1, BIRC2, RXRA, PLCG1, TERT, CYP2B6, FOSB, HSPB1, POR, HSPA9, NOS2, MLH3, ATOX1, GLRX, UCP2, TUBA4A, UBE2V2, EPX, CASP8, MMP9, RRM2B, TP53BP1, DCLRE1B, FANCE, OXSR1, FDXR, FANCD2, CDH1, VNN2, FMO5, FOXM1, VNN1, MMP8, MCL1, CYP2E1, CAPN3, XDH, ALKBH3, GSS, AOC3, PAX3, CYP3A4, GAB1, PTEN, CD4, TXNRD1, TPO, SIRT1, TRAF4

Column: 1471-2164-7-238-S1.xls-African-List_of_Second_Condition_Set_B_Genes; 1471-2164-7-238-S1.xls-Transferability-African
Genes (48): CCL5, PRDX5, HSPA2, GPX6, CYP17A1, ANGPTL7, POLD4, PRDX3, POLM, FGF5, DUT, LCMT2, CALCA, MT2A, GPX7, ADH6, RAD1, UBE2B, HSF2, SPO11, ESRRA, ADH1C, NUDT1, MAPK11, MSH5, OSR1, DDB1, ENO1, RETN, RECQL4, PRDX6, SLC4A2, ODC1, HSPA5, MMS19, ADM, SELENOP, HSPA1B, MMP21, MARCKS, DUSP1, MAD2L2, FIBP, CDC20, TGFB1I1, ADH4, RAC1, FANCF
